Paper: PMC11186325
Source: Rummagene, which extracts columns of genes from supplementary tables. Genes are given as human symbols even where the study used another organism, and not in the table's order.

Column: SC-015-D4SC01708K-s001.pdf-7-Atom_3
Genes (7): BBS9, C12orf57, C3, C4A, C7, NUCLEOLIN, TBL1XR1

Column: SC-015-D4SC01708K-s001.pdf-9-Atom_4
Genes (7): BBS9, C3, C4A, C9, NUCLEOLIN, POLR3H, SUPT20H
